Paper: PMC11165576
Source: Rummagene, which extracts columns of genes from supplementary tables. Genes are given as human symbols even where the study used another organism, and not in the table's order.

Column: jo4c00164_si_001.pdf-9-C1
Genes (7): C5, C3, C9, C6, C7, C2, C4A

Column: jo4c00164_si_001.pdf-9-C2
Genes (9): C7, C3, POLR3H, C4A, C9, C6, PLAC8, C12orf57, C5

Column: jo4c00164_si_001.pdf-11-C3
Genes (6): C7, C12orf57, C5, C6, PLAC8, C9

Column: jo4c00164_si_001.pdf-11-C4
Genes (5): C9, C12orf57, C7, C6, C5

Column: jo4c00164_si_001.pdf-11-C5
Genes (6): C12orf57, C4A, C5, C9, POLR3H, C6
